Gene lists read by software from the paper's tables and supplementary files (Rummagene). Names were converted to human gene symbols, whatever the organism studied; row order is not kept.

Genes (7): CCR10, CCR4, CCR6, CCR7, CCR9, CXCR3, CXCR4
Column: fimmu-09-02480.nxml--Chemokine_Receptor
Caption: effector cells to Tregs. These cells migrated to the tumor bed in response to CCL**2**  Expression of chemokine and chemokine receptors by immune cells associated with melanoma control or progressionCCR2CCR4CCR5CCR6CCR9CCR10CXCR2CXCR3CXCR4

Genes (9): CCR10, CCR2, CCR4, CCR5, CCR6, CCR9, CXCR2, CXCR3, CXCR4
Column: fimmu-09-02480.nxml--Chemokine_receptor

Paper: PMC6215820
